Paper: PMC8370740
Gene lists read by software from the paper's tables and supplementary files (Rummagene). Names were converted to human gene symbols, whatever the organism studied; row order is not kept.

Column: supp_078661.120_Supplemental_Files.xlsx-Supplementary_file_13-Gene
Caption: Supplemental Material
Genes (6): SHANK3, ILF3, PRKCSH, CAPRIN1, BOP1, TUFM
